Paper: PMC11087115
Gene lists read by software from the paper's tables and supplementary files (Rummagene). Names were converted to human gene symbols, whatever the organism studied; row order is not kept.

Column: aging-16-205736-s003.xlsx-Supplementary_Table_2-Supplementary_Table_2_Top_5_of_key_genes_in_turquoise_modules
Genes (268): GTF3C4, LIX1L, ZNF212, MSL2, RAD23B, STAM2, CBLL1, ATF6, GET3, SF3B4, WDR35, ZKSCAN3, SMAD5, TMEM184C, BRAP, ZNF687, ZBTB33, ZNF79, NCOA4, DOLK, CRK, SOCS4, NOA1, RPN1, ARF6, RP2, ADNP2, ALDH1B1, INTS5, RTCB, ZNF260, TTPAL, TGS1, FANCF, ZNF319, WNK3, ASB7, ZNF282, LAPTM4A, USP13, ALG10B, RNF20, TMX1, KCTD5, DNAAF2, SMU1, C6orf47, DCTN4, RAB10, MRPL44, SEC24A, DCAF12, AGPS, ZNF486, TRPC4AP, RNF5, MAPRE1, RNF216, GOLPH3, POLDIP3, FAF2, NCOA5, YTHDF1, CDYL, PRKAR2A, ZBTB6, AP3M1, MOCS3, BROX, UTP3, POLR2D, SMG8, AMMECR1L, ZKSCAN8, ZNF669, ZNF557, CD2BP2, DEGS1, CPNE3, CRNKL1, MMGT1, SNX12, THG1L, ZNF501, DBR1, UBE2J1, FBXO30, PPP6C, RAB14, IFNAR1, ZBTB22, SP2, RALA, POMK, APEX2, NCOA3, RPN2, TNFAIP1, TGFBRAP1, GEMIN5, SAP130, ZBTB2, VEZF1, WDR5B, C1orf56, MRPL45, TOP1, PBDC1, ZNF92, USP38, PDE12, ZNF830, GPKOW, GPATCH11, ZKSCAN2, APH1A, APEX1, EFL1, VCPIP1, TMEM115, HNRNPA0, GEMIN4, AAR2, CDKAL1, LRRC58, MRPL50, XRCC5, BLOC1S4, ZNF619, MAVS, BRK1, ILF2, CBL, GNL3L, ZFAND3, DHX33, ABRAXAS2, WDR3, WDCP, RBM12, BBS10, TAF9B, TFAM, DCAF7, BPNT2, CPSF3, CSTF2, GID8, CBX8, WDR43, MFAP1, PAK1IP1, ABT1, NUFIP1, SGPL1, CCDC71, POLR1A, WDR36, PWP1, MARS2, C6orf62, ZKSCAN4, STARD7, GNAI3, ZDHHC15, SLX4IP, BUD13, TMEM203, TP53RK, XRCC6, GCC1, RBBP9, SRFBP1, URB2, YTHDF3, WBP11, TTC27, PPM1G, ZBTB39, NRAS, ERLIN1, DAD1, ZNF572, XRN2, ZNF629, ANXA9, ZNF777, POFUT1, TMEM33, POLR1B, HNRNPH2, ZW10, PEX12, SEC24B, THAP11, PGGT1B, TSN, MIEF1, FAM120C, TNPO1, N4BP2, VPS72, UBE2R2, ZBTB9, RBM15B, MAGEF1, POLDIP2, GTF2E1, PDCL, ZNF148, RTL6, CCNT1, SRBD1, EEFSEC, HADHA, TUFM, CSTF2T, ZNF689, GALNT1, SEC23B, HPS6, GSPT2, PAK2, TAF7, VANGL2, YIPF6, KDM4D, ACBD3, EXOC2, ZBTB5, PPP1R8, ZFP3, EIF2AK1, RNF139, UGGT1, METTL13, KHDRBS1, SLC30A6, MAML2, ZNF70, MRPS18B, NUP155, OSBP, TFCP2, UBR7, POLR3B, CDC5L, SMARCA5, VPS18, RIMOC1, CFAP97, NELFB, ZNF426, GLE1, HMGN4, ABCF1, SDE2, NUP43, PARS2, KPNA3, DOLPP1, VMA21, STAU1, COIL, ZNF2, MMUT, DDX28, GANAB
